Paper: PMC6681704
Gene lists read by software from the paper's tables and supplementary files (Rummagene). Names were converted to human gene symbols, whatever the organism studied; row order is not kept.

Column: pnas.201901805.nxml--Gene; pnas.1901805116.sd01.xlsx-Sheet1-Gene
Caption: only nonsynonymous changes in PRKN and LRRK2 showed significant evidence for association with T1R (**Table 1**)  Genewise association of protein-altering variants in T1R-risk lociPSKAT-OTLR1TLR2PRKNTNFSF15LRRK2NOD2Combined
Genes (6): LRRK2, NOD2, PRKN, TLR1, TLR2, TNFSF15
